Paper: PMC9878825
Gene lists read by software from the paper's tables and supplementary files (Rummagene). Names were converted to human gene symbols, whatever the organism studied; row order is not kept.

Column: fonc-12-1064944.nxml--ALK_fusion_partner_breakpoint
Caption: gastrointestinal cancers, is not well understood. From our extensive literature search, we summarize in **Table 1**  Review of ALK inhibitors for patients with gastrointestinal cancersPPFIBP1EML4STRNIntron 19 rearrangementCADAMBRA1UnknownHMBOX1KIF5B
Genes (7): AMBRA1 CAD EML4 HMBOX1 KIF5B PPFIBP1 STRN
